Paper: PMC12475523
Source: Rummagene, which extracts columns of genes from supplementary tables. Genes are given as human symbols even where the study used another organism, and not in the table's order.

Column: mmc1.docx-1-GENE
Genes (5): GFPT2, PRKAA1, HUWE1, HAS2, GFPT1
